Paper: PMC8365604
Gene lists read by software from the paper's tables and supplementary files (Rummagene). Names were converted to human gene symbols, whatever the organism studied; row order is not kept.

Column: jm0c02274_si_003.xlsx-screened_at_1000_nM-Kinase_Compound_screened_at_1_𝜇M
Caption: jm0c02274_si_003.xlsx
Genes (359): AKT3 STK17A ALK SGK1 GAK GRK1 EPHA5 AKT2 BMX TNNI3K CLK4 TLK1 CDK3 TESK1 CSNK2A1 DYRK1A MAP4K3 CSF1R CHUK CSNK1A1 NEK11 PRKG2 CAMK1G MAPK3 STK36 PRKCH MAP3K15 BMPR2 MYO3B RIOK3 CDK18 ACVR2B CDK17 MINK1 SIK3 TEC MAP4K2 ZAP70 CDKL3 MAPK15 RIPK2 RIOK2 MARK2 AURKC PAK5 MAP4K4 PKN1 BTK CAMK1D PIP4K2B MAP3K20 CSNK1G2 CDK13 PIM2 MST1 PHKG1 EPHA2 INSRR MAP3K10 TRPM6 SIK2 TAOK3 CLK1 EIF2AK1 GRK4 MARK1 PAK3 CDK11B ULK2 CDKL5 NLK STK3 PLK1 PDPK1 TAOK2 BLK CSNK1G1 MAP4K5 CAMK2A SRPK1 DMPK CAMK4 PTK2B MET PRKD3 CAMKK1 LTK HIPK2 SLK EPHA6 ACVRL1 MAP3K4 CDK16 PRKCI MAP2K5 DSTYK PKMYT1 STK39 MELK LRRK2 NTRK1 ROCK1 INSR TIE1 TGFBR2 WEE2 TNIK DDR2 DCLK2 CSNK2A2 STK16 SRMS STK24 MAP2K1 MYLK4 CLK2 GSK3B MAP3K9 MAK TNK2 SNRK PIK3C2G LIMK2 PIP5K1C MAPK1 CSK STK26 FGFR4 HIPK3 ACVR1B BMPR1A PIK3C2B CILK1 TEK PRKG1 NTRK3 ACVR2A DDR1 SRPK2 CAMK1 PIKFYVE EPHB6 MAP2K2 CDK14 STK38L COQ8A PKN2 IRAK4 EPHB4 PIP4K2C STK32A STK17B EPHA4 MAP3K5 LATS2 CDK4 ROCK2 NEK3 MERTK ULK3 MAP3K2 WNK1 GRK2 ABL2 ROS1 FLT1 DAPK2 HIPK1 MATK FLT3 IGF1R RIPK4 CAMKK2 NEK6 DYRK1B FES MKNK1 AURKA OSR1 MAP3K19 RET PIK3CD BMP2K EPHA8 MAPK9 CDKL2 FYN NEK2 CHEK2 NIM1K CSNK1G3 NUAK1 MAP3K13 PRKCD CIT PLK2 BRAF CSNK1A1L PIK3C3 GRK7 MAP2K4 AAK1 AURKB AXL CDK8 CSNK1D BRSK2 MKNK2 CDKL1 SRC DYRK2 IKBKB MAP2K6 PRKCE CDC42BPB CDK2 DAPK1 PLK3 PRKD1 HIPK4 CASK NEK10 BRSK1 CAMK2G RIOK1 PLK4 MYO3A STK10 AKT1 MST1R CDK9 STK25 TSSK1B MAPK10 MAP2K3 EPHB3 CHEK1 CDK11A IKBKE EPHA3 PDGFRB CDK5 LATS1 ERN1 FGFR2 IRAK3 ULK1 CDK7 BMPR1B KDR EPHB2 NEK5 MYLK2 HUNK NEK7 FLT4 TAOK1 SGK2 GRK3 PIK3CB ERBB4 MAPKAPK5 RAF1 MAP4K1 EIF2AK2 PIK3CA FGFR3 RPS6KB1 CSNK1E LCK PTK2 FGR MARK4 DCLK3 TXK STK33 BUB1 MAP2K7 EPHB1 DAPK3 CDC42BPA SBK1 CLK3 HASPIN PIP5K1A PRKD2 ITK SYK MAP3K1 TBK1 MAP3K3 WNK2 FGFR1 STK11 NUAK2 DCLK1 MAPKAPK2 TSSK3 WEE1 MARK3 PIM1 KIT SRPK3 EPHA7 LYN PRKX MUSK TLK2 ERBB3 MAPK7 PTK6 SGK3 FER EGFR MAPK8 CAMK2B PAK2 CAMK2D VRK2 MTOR GSK3A PRKCQ IRAK1 EPHA1 MAST1 ANKK1 RIPK1 STK35 WNK3 ERBB2 PI4KB FRK TGFBR1 TTK STK32B COQ8B LIMK1 STK32C PHKG2 PAK6 TYRO3 MYLK ACVR1 NEK4 NTRK2 MAP3K11 WNK4 PDGFRA TNK1 MAP3K6 PAK1 NEK1 PAK4 HCK PIK3CG CDK15 PIM3 NEK9 CDC42BPG
